Paper: PMC9623418
Source: Rummagene, which extracts columns of genes from supplementary tables. Genes are given as human symbols even where the study used another organism, and not in the table's order.

Column: Table_4.xlsx-S4_CD69_on-Supplemental_Table_4a; Table_4.xlsx-S4_CD69_on-Unnamed_8
Caption: Click here for additional data file
Genes (97): ACOT2, AHR, ANP32E, APOBEC3G, ARL4C, ARL8B, ARMC8, ATP2B4, ATP6AP1, ATP9B, B2M, CALM2, CALM3, CAPN7, CBLB, CCL3L3, CCT7, CD8A, CDKN1A, CHIC2, CNOT6L, COPS4, CRKL, CST7, DDX52, DNAJC3, DUSP10, DUSP4, DYNC1LI1, EDRF1, EIF1, EIF1B, EIF4A1, EIF5, FAS, GABPB1, GZMB, GZMK, H3-3B, HLA-B, HLA-C, HLA-DQA2, HLA-DRB1, HLA-DRB5, HLA-E, HNRNPC, HNRNPK, HSP90AB1, HSPD1, IFRD1, IGFLR1, IK, ITFG2, LDLRAD4, LITAF, LMNA, MAP1LC3B, MAPK6, MIS12, MORF4L2, MRPS22, NAA50, NOP16, PAPOLA, PELO, PFN1, PPP2CA, PRDM2, PRELID3B, PRF1, PSMA7, PSMC2, PSMD13, PTGES3, PTPN1, PTPN22, RAB18, RBM8A, RGS1, RPN1, SARAF, SLA2, SLAMF7, SLC6A6, SNRPB, SRP14, SSBP1, STOML2, TNFRSF9, TNIP3, TRAM1, UBE2A, UTP4, WDR46, WNK1, YWHAB, ZNF207

Column: Table_4.xlsx-S4_CD69_off-Supplemental_Table_4b
Caption: Click here for additional data file
Genes (80): AAK1, ADAMTS4, ADRA1A, AGMO, APOOL, BRAP, BRIP1, C17orf75, CCDC125, CNNM3, COA1, COX11, CRIPTO3, CRX, CSF2RA, DCUN1D2, DPYSL5, EFR3B, ELAPOR1, FOS, GCN1, GDPD1, GNL3L, GPR155, GPR161, GPR82, GUCA1B, HCAR1, HOMEZ, INIP, ISCA2, JAM2, KCNJ3, LAIR1, LASP1NB, LDLR, LMX1B, LNX2, LRRC19, LRRC2, LYRM4, MLANA, MRAS, MRI1, PCDHA9, PDE7B, PLAC8, PML, POPDC1, PPARA, PPIL6, PTAR1, PTGR2, PXN, QPCTL, RASA4, RIPOR2, RPH3AL, S1PR1, SCAI, SCN11A, SELL, SLC25A51, SLC30A6, SLC35E3, SNTN, TANGO2, TBXA2R, TERF2, TLR7, TMC8, TMEM236, TPMT, TRMT10B, TRPM6, ZBTB24, ZBTB8A, ZHX3, ZNF554, ZNF738

Column: Table_4.xlsx-S4_CD69_off-Unnamed_8
Caption: Click here for additional data file
Genes (81): AAK1, ADAMTS4, ADRA1A, AGMO, APOOL, BRAP, BRIP1, C17orf75, CCDC125, CNNM3, COA1, COX11, CRIPTO3, CRX, CSF2RA, DCUN1D2, DPYSL5, EFR3B, ELAPOR1, FMC1, FOS, GCN1, GDPD1, GNL3L, GPR155, GPR161, GPR82, GUCA1B, HCAR1, HOMEZ, INIP, ISCA2, JAM2, KCNJ3, LAIR1, LASP1NB, LDLR, LMX1B, LNX2, LRRC19, LRRC2, LYRM4, MLANA, MRAS, MRI1, PCDHA9, PDE7B, PLAC8, PML, POPDC1, PPARA, PPIL6, PTAR1, PTGR2, PXN, QPCTL, RASA4, RIPOR2, RPH3AL, S1PR1, SCAI, SCN11A, SELL, SLC25A51, SLC30A6, SLC35E3, SNTN, TANGO2, TBXA2R, TERF2, TLR7, TMC8, TMEM236, TPMT, TRMT10B, TRPM6, ZBTB24, ZBTB8A, ZHX3, ZNF554, ZNF738

Column: Table_4.xlsx-S5_PD-1_on-Supplemental_Table_5a
Caption: Click here for additional data file
Genes (91): ALOX5AP, ANXA5, ARF1, ARID4B, ASCC2, ATG13, ATL1, BSDC1, CARD11, CCDC12, CCL3L3, CCND2, CCNL2, CCT7, CHFR, CNOT6L, CST7, CTSW, CXCL13, CYC1, CYRIB, DCAF6, DDOST, DUSP4, DUSP5, EXOSC3, FAS, FASLG, FKBP5, FTH1, GTPBP1, HBP1, HERPUD1, HLA-C, HLA-DQB2, HLA-DRB1, HLA-E, HSP90AB1, HSPB1, HSPD1, IRF9, ISG20, ITPA, ITSN2, KIF3B, KLF6, LAX1, LYSMD2, MATR3, MLLT6, MRPL16, MRPL54, MX1, NAA50, NAMPT, NCOR1, NDFIP2, NEDD9, NUDC, OASL, OS9, OSER1, PIP4K2A, PKN2, PPP1R2, PRELID1, PRF1, PRR13, PSMB1, RAB1A, RAB5C, RBM28, RSPRY1, SAFB, SDF2, SELENOW, SLA2, SNRPB, SRSF4, ST13, STIP1, SYNGR2, TMF1, TRAM1, TSN, UBB, USP11, USP22, YWHAQ, ZC3H13, ZNF410

Column: Table_4.xlsx-S5_PD-1_on-Unnamed_8
Caption: Click here for additional data file
Genes (93): ALOX5AP, ANXA5, ARF1, ARID4B, ASCC2, ATG13, ATL1, BSDC1, CARD11, CCDC12, CCL3L3, CCND2, CCNL2, CCT7, CHFR, CNOT6L, CST7, CTSW, CXCL13, CYC1, CYRIB, DCAF6, DDOST, DUSP4, DUSP5, EXOSC3, FAS, FASLG, FKBP5, FTH1, GTPBP1, HBP1, HERPUD1, HLA-C, HLA-DQB2, HLA-DRB1, HLA-E, HSP90AB1, HSPB1, HSPD1, IRF9, ISG20, ITPA, ITSN2, KIF3B, KLF6, LAX1, LYSMD2, MARS1, MATR3, MLLT6, MRPL16, MRPL54, MX1, NAA50, NAMPT, NCOR1, NDFIP2, NEDD9, NPIPB3, NUDC, OASL, OS9, OSER1, PIP4K2A, PKN2, PPP1R2, PRELID1, PRF1, PRR13, PSMB1, RAB1A, RAB5C, RBM28, RSPRY1, SAFB, SDF2, SELENOW, SLA2, SNRPB, SRSF4, ST13, STIP1, SYNGR2, TMF1, TRAM1, TSN, UBB, USP11, USP22, YWHAQ, ZC3H13, ZNF410

Column: Table_4.xlsx-S5_PD-1_off-Supplemental_Table_5b; Table_4.xlsx-S5_PD-1_off-Unnamed_8
Caption: Click here for additional data file
Genes (75): A2M, A2ML1, AHI1, APOBEC3A, ATXN3, BCAS1, BPHL, C15orf40, C3orf70, CAST, CDC73, CELF3, CFAP300, CNTLN, COA8, COX7C, CRISPLD2, ENOPH1, F5, FAM114A1, FDXACB1, FGD4, GCLM, GIMAP7, GNAL, GPR161, H6PD, HELQ, KCNMB4, KCTD20, KLF8, KLRC2, KLRC3, LAIR1, LMX1B, LPIN2, LPP, LRATD2, MAB21L3, MAP3K13, MLANA, MRPS35, PAFAH2, PTGR2, RASGRP4, RPL11, RPL17, RPL24, RPL27, RPL30, RPL34, RPL39, RPL7A, RPP30, RPS12, RPS24, RPS25, RPS29, SCN11A, SP140, SPOCK2, SYNJ2BP, TBC1D32, TLR7, TMEM120B, TMOD3, TNF, UBA52, UBLCP1, WNT7B, ZNF2, ZNF217, ZNF492, ZNF835, ZSCAN22

Column: Table_4.xlsx-S6_CD103_on-Supplemental_Table_6a
Caption: Click here for additional data file
Genes (94): AIP, AKIRIN2, ANKRD39, ANKRD40, AP3B1, APOBEC3C, ASCC2, ASTL, ATP6AP1, ATR, BRMS1, BRPF1, BTG3, CALM3, CCL3L1, CCL3L3, CCL5, CCT7, CD74, CHMP1A, CPNE3, CRKL, CXCL13, DEDD2, DPAGT1, DPYD, DUSP8, EBNA1BP2, EIF1AD, ELP1, ETFB, FASLG, GTF3C6, GZMB, HACL2, HAT1, HSPA1B, IDH2, IFIT5, ITGA1, ITGAE, ITGB7, ITPR2, ITSN2, KCTD9, KDM5A, KIFAP3, LDLRAD4, LGALS8, LRBA, LRSAM1, MOCS2, MRPL43, NAA50, NBEAL2, NDUFB8, NEK7, NFATC2, NIPA2, NKIRAS2, NKRF, NUDT5, NUP188, OCIAD2, PAK2, PAM, PAPOLA, PMPCB, PSTPIP1, RBM15, RGS1, RHNO1, SCO2, SDHAF2, SIRT3, SLC35A4, SMARCA4, SNX13, STAM2, TARS2, TLE3, TMEM205, TNIP3, TRAM1, TTN, TXLNA, TYMP, UQCC4, UTP3, WDR46, WHR1, WWP2, YTHDC1, ZNF747

Column: Table_4.xlsx-S6_CD103_on-Unnamed_8
Caption: Click here for additional data file
Genes (95): AIP, AKIRIN2, ANKRD39, ANKRD40, AP3B1, APOBEC3C, ASCC2, ASTL, ATP6AP1, ATR, BRMS1, BRPF1, BTG3, CALM3, CCL3L1, CCL3L3, CCL5, CCT7, CD74, CHMP1A, CPNE3, CRKL, CXCL13, DEDD2, DPAGT1, DPYD, DUSP8, EBNA1BP2, EIF1AD, ELP1, ETFB, FASLG, GTF3C6, GZMB, HACL2, HAT1, HSPA1B, IDH2, IFIT5, IRF4, ITGA1, ITGAE, ITGB7, ITPR2, ITSN2, KCTD9, KDM5A, KIFAP3, LDLRAD4, LGALS8, LRBA, LRSAM1, MOCS2, MRPL43, NAA50, NBEAL2, NDUFB8, NEK7, NFATC2, NIPA2, NKIRAS2, NKRF, NUDT5, NUP188, OCIAD2, PAK2, PAM, PAPOLA, PMPCB, PSTPIP1, RBM15, RGS1, RHNO1, SCO2, SDHAF2, SIRT3, SLC35A4, SMARCA4, SNX13, STAM2, TARS2, TLE3, TMEM205, TNIP3, TRAM1, TTN, TXLNA, TYMP, UQCC4, UTP3, WDR46, WHR1, WWP2, YTHDC1, ZNF747

Column: Table_4.xlsx-S6_CD103_off-Supplemental_Table_6b
Caption: Click here for additional data file
Genes (86): ABLIM1, APBB3, ARHGDIB, ATP5F1C, ATP5PB, BMPR2, CCR7, CD3D, CD52, CELF2, CHD6, DHRS3, EIF2S3, EIF3B, EIF4A2, EIF4B, ELMO2, ERP29, GADD45GIP1, GLB1L3, HCST, HMGXB3, IFITM1, IL4R, IMP3, KARS1, KIAA0586, KLF2, KLK10, LEF1, LPIN2, MFAP3, MMRN2, MSS51, MTFP1, MX2, NDUFAF3, NFKBIA, OXNAD1, PDPN, PHIP, PHLDB3, PIK3R5, PXN, RESF1, RFFL, RIPOR2, RNF25, RPL11, RPL17, RPL24, RPL27, RPL29, RPL30, RPL31, RPL32, RPL34, RPL35A, RPL39, RPL4, RPL41, RPL6, RPL7, RPL9, RPS14, RPS21, RPS24, RPS25, RPS4X, RPS5, RPS6, RPS6KA5, SELL, SLC2A3, SLC35H1, SLC8B1, SMYD2, SPOCK2, SYTL4, TC2N, THEM4, TPT1, TRAFD1, VCPIP1, VPS45, ZNG1A

Column: Table_4.xlsx-S6_CD103_off-Unnamed_8
Caption: Click here for additional data file
Genes (87): ABLIM1, APBB3, ARHGDIB, ATP5F1C, ATP5PB, BMPR2, CCR7, CD3D, CD52, CELF2, CHD6, DHRS3, EIF2S3, EIF3B, EIF4A2, EIF4B, ELMO2, ERP29, GADD45GIP1, GLB1L3, HCST, HMGXB3, IFITM1, IL4R, IMP3, KARS1, KIAA0586, KLF2, KLK10, LEF1, LPIN2, MFAP3, MMRN2, MSS51, MTFP1, MX2, NDUFAF3, NFKBIA, NOTCH2NLB, OXNAD1, PDPN, PHIP, PHLDB3, PIK3R5, PXN, RESF1, RFFL, RIPOR2, RNF25, RPL11, RPL17, RPL24, RPL27, RPL29, RPL30, RPL31, RPL32, RPL34, RPL35A, RPL39, RPL4, RPL41, RPL6, RPL7, RPL9, RPS14, RPS21, RPS24, RPS25, RPS4X, RPS5, RPS6, RPS6KA5, SELL, SLC2A3, SLC35H1, SLC8B1, SMYD2, SPOCK2, SYTL4, TC2N, THEM4, TPT1, TRAFD1, VCPIP1, VPS45, ZNG1A

Column: Table_4.xlsx-S7_CD127_on-Supplemental_Table_7a; Table_4.xlsx-S7_CD127_on-Unnamed_8
Caption: Click here for additional data file
Genes (96): ABLIM1, ADK, APEX1, ARID5A, ARL14EP, ARMC5, BACC1, BCL10, BRAF, CAST, CCR7, CD55, CIRBP, COX11, CRY1, CRY2, DAP3, DARS1, DNAJC3, DNAJC9, DRAP1, EEF1E1, EEF1G, EIF5A, EMP3, EZR, FBXO21, FCMR, FOXP1, FTH1, FXYD5, G3BP2, GEMIN7, GPR183, GTF2H1, HMGCS1, HNRNPH3, HPCAL1, IFITM1, ISCU, KDM6B, KLF10, KLF6, LAMTOR4, LEF1, LMNA, LTB, MGAT4A, MICOS13, MRPS35, NELL2, NFKBIA, NPAT, NR1H2, P2RX4, P3H1, PELI1, PNP, PPP1CB, PPWD1, RAN, RAP2B, REPS1, RPL10, RPL18, RPL27A, RPL36, RPL37, RPL4, RPL7, RPL8, RPS18, RPS3, SELL, SERINC5, SINHCAF, SLC25A3, SLC3A2, SNRK, SPOCK2, SRRM1, STAT4, STRIP1, TMEM243, TMSB10, TNFAIP3, TRAPPC6A, TSC22D3, TSPYL1, UBE2I, USP3, UTP14A, VIM, WDR75, WIPI2, ZFP36L2

Column: Table_4.xlsx-S7_CD127_off-Supplemental_Table_7b
Caption: Click here for additional data file
Genes (88): ARMH3, BAG3, BEND2, BMAL2, BORCS7, C1RL, C3orf70, CAPN3, CCL3, CCL3L3, CCL4, CCL4L1, CCL4L2, CD63, CREB1, CSF1, CSF2RA, CTF1, CTSD, CYBA, DCAF13, DCAF16, DNAJC24, DTHD1, EVL, FAABTP, FFAR2, GALM, GGA2, GGPS1, GLIPR2, GLUD1, GZMB, H2AC17, HAVCR2, HLA-DPA1, HLA-DQA1, HLA-DQA2, HLA-DQB1, HLA-DRA, HLA-DRB5, HMGB2, HSPA1A, HSPA1B, IFIT2, IFNG, IRF4, ITGAL, KANK4, KIAA0930, KLC1, LAG3, LAX1, MIA2, MRPS25, NAA50, NCSTN, NEDD8, NKG7, NXPE3, OS9, OSBPL7, PARP15, PDE7A, PICALM, PIK3C3, PLCB2, PPP1CC, RASA4, RPP30, S1PR2, SAR1B, SLC25A45, SLC2A4, SLFN13, SMC4, SPN, SYT15, TMC6, TMEM259, TRPM7, UBC, VPS13A, XKR5, YWHAG, ZNF106, ZNF486, ZNF80

Column: Table_4.xlsx-S7_CD127_off-Unnamed_8
Caption: Click here for additional data file
Genes (89): ARMH3, BAG3, BEND2, BMAL2, BORCS7, C1RL, C3orf70, CAPN3, CCL3, CCL3L3, CCL4, CCL4L1, CCL4L2, CD63, CREB1, CSF1, CSF2RA, CTF1, CTSD, CYBA, DCAF13, DCAF16, DNAJC24, DTHD1, EVL, FAABTP, FFAR2, GALM, GGA2, GGPS1, GLIPR2, GLUD1, GZMB, H2AC17, HAVCR2, HLA-DPA1, HLA-DQA1, HLA-DQA2, HLA-DQB1, HLA-DRA, HLA-DRB5, HMGB2, HSPA1A, HSPA1B, IFIT2, IFNG, IRF4, ITGAL, KANK4, KIAA0930, KLC1, KMT2D, LAG3, LAX1, MIA2, MRPS25, NAA50, NCSTN, NEDD8, NKG7, NXPE3, OS9, OSBPL7, PARP15, PDE7A, PICALM, PIK3C3, PLCB2, PPP1CC, RASA4, RPP30, S1PR2, SAR1B, SLC25A45, SLC2A4, SLFN13, SMC4, SPN, SYT15, TMC6, TMEM259, TRPM7, UBC, VPS13A, XKR5, YWHAG, ZNF106, ZNF486, ZNF80

Column: Table_1.xlsx-S1_Table-Table_S1_Related_to_Figure_1; Table_1.xlsx-S1_Table-Unnamed_7
Caption: list of antibodies used with identifier and source information can be found in the **Supplementary Table S14**  Click here for additional data file
Genes (421): ACTB, ACTG1, ADD1, ADGRG1, AHNAK, AHSA1, AKNA, AMD1, ANKRD12, ANP32A, ANXA1, AP2B1, AP2M1, APLP2, ARF1, ARF6, ARHGDIB, ARHGEF3, ARHGEF6, ARIH2, ARL4C, ARPC2, ARRDC3, ATF4, ATP2B4, ATP5F1A, ATP6V1G1, ATXN7L3B, BAZ1A, BCL2, BHLHE40, BIN2, BNIP2, C12orf57, C1orf21, C6orf89, CACYBP, CALM1, CALR, CAPN2, CAPNS1, CAST, CCDC59, CCDC69, CCL5, CCND3, CCT3, CCT4, CD247, CD47, CD52, CD96, CDC42, CDC42SE1, CDKN1B, CEP78, CHURC1, CIRBP, CIRSR, CLDND1, CLSTN1, CMIP, CNN2, COTL1, COX4I1, COX5B, COXFA4, CPT1A, CRTAM, CTBP1, CTSW, CYBA, CYFIP2, CYTH1, DAZAP1, DDX17, DDX42, DEDD2, DIAPH1, DIP2A, DNAJA1, DNAJA4, DNAJB1, DOK2, DSTN, DUSP1, DUSP4, DYNLL2, EAPP, EDF1, EEF1A1, EEF2, EEIG1, EFHD2, EHD1, EIF2AK1, EIF4A2, EIF4B, EIF4EBP2, EIF5A, EOMES, EPB41, EPC1, ESYT2, ETNK1, ETS1, FAM53B, FAU, FBXO7, FBXW5, FBXW7, FCGR3A, FGFBP2, FLNA, FMNL1, FOS, FOSL2, FOXN3, FTL, FXYD5, FYN, G3BP2, GAPDH, GATAD2A, GBP5, GGNBP2, GIMAP4, GNAI2, GNG2, GNLY, GOLM2, GPBP1, GRB2, GSTP1, GTF3A, GYPC, GZMB, GZMH, GZMK, H1-10, H1-2, H1-3, H1-4, H4C3, HBA2, HBB, HDGF, HLA-C, HMGN2, HNRNPD, HSP90AA1, HSP90AB1, HSPA1A, HSPA1B, HSPA4, HSPA6, HSPA8, HSPD1, HSPE1, HSPH1, IER2, IFI16, IGF2R, IKZF1, IL10RA, IL32, IL7R, ILRUN, IQGAP2, ITGA4, ITGB1, ITGB2, ITK, ITM2A, JADE2, JAK1, JOSD1, JUN, JUND, KAT2B, KLF13, KLF2, KLF3, KLF6, KLRD1, LDHA, LGALS1, LITAF, LSM14A, LYAR, LYST, MAP4, MAPKAPK2, MARF1, MCL1, MED10, METRNL, MGAT4A, MKRN1, MLLT6, MOAP1, MSL1, MSN, MT-ATP6, MT-ATP8, MT-CO1, MT-CO2, MT-CO3, MT-CYB, MT-ND1, MT-ND2, MT-ND3, MT-ND4, MT-ND5, MXI1, MYBL1, MYH9, MYL12B, MYLIP, MYO1F, MYO1G, MYO9B, NCOR1, NDUFB10, NDUFB9, NFATC3, NIBAN1, NKG7, NOP53, NOP58, NR1D2, NR4A2, NUB1, NUCB2, OS9, P2RY8, P4HB, PARP8, PCM1, PCNT, PDE3B, PEBP1, PICALM, PIK3IP1, PIK3R1, PIP4K2A, PLAC8, PLCL2, PLEKHA2, PMAIP1, PPIB, PPP1R15A, PPP2R5C, PPP3CA, PRDM1, PRDM2, PRF1, PRKCQ, PRMT2, PRPF8, PRSS23, PSAP, PSMD7, PTBP3, PTGER4, PTGES3, PTMA, PTPN12, PTPN4, PTPRA, PTPRC, PTPRCAP, PTPRJ, RAB11FIP4, RAP1B, RAP2B, RAPGEF1, RASA3, RBM3, RBM33, RBM38, REL, RGS1, RGS2, RIOK3, RIPOR2, RNASET2, RNF10, RNF125, RNF19A, RORA, RPF1, RPL11, RPL12, RPL13, RPL13A, RPL14, RPL18A, RPL19, RPL21, RPL24, RPL26, RPL28, RPL29, RPL3, RPL32, RPL35, RPL37, RPL37A, RPL38, RPL4, RPL8, RPLP0, RPLP1, RPLP2, RPN2, RPS10, RPS11, RPS14, RPS18, RPS19, RPS24, RPS27, RPS28, RPS5, RTF1, RUNX3, S100A10, S100A4, S100A6, S1PR1, S1PR5, SAMHD1, SAT1, SBDS, SEC62, SEC63, SF3B2, SH2D1A, SH3BGRL3, SLU7, SMARCE1, SNRK, SOD1, SORL1, SPOCK2, SPTBN1, SRGN, SRRM1, SSBP3, SSH1, STIP1, STK10, STK17A, STT3B, SUN2, SUPT16H, SYF2, SYNE1, SYTL2, SYTL3, TADA2B, TAOK3, TBX21, TCF20, TCP1, TENT4B, TENT5C, TFDP2, TGFB1, TGFBR3, THEMIS2, THUMPD1, TIGIT, TLE5, TMA7, TMEM123, TMSB10, TMSB4X, TMX4, TNRC6B, TPM3, TRAPPC10, TSHZ1, TSPAN14, TSPO, TSPYL2, TUBA1B, TUBA4A, TUFM, TXNIP, UBA52, UBB, UBC, UBE2D3, UBE2J1, UBXN4, UBXN7, UHMK1, USP3, USP36, VAPA, VCPIP1, VEZF1, WAPL, WASF2, WTAP, XBP1, YBX1, YPEL5, YWHAQ, ZBTB1, ZBTB44, ZEB2, ZNF148, ZNF217, ZNF276, ZNF331, ZNF394, ZNF609, ZNF91

Column: Table_3.xlsx-Louvain_0-Table_S3
Caption: Click here for additional data file
Genes (95): ABHD3, ACAP1, AHSA1, ARB2A, ARHGEF1, ATF3, BAG3, CACYBP, CCL3L1, CCL4L1, CCL4L2, CD27, CDC42EP3, CGAS, CORO1A, CSRNP1, DDIT4, DEDD2, DGKZ, DNAJA1, DNAJA4, DNAJB1, DNAJB4, DUSP1, DUSP2, EGR1, EGR2, FCMR, FGR, FOS, FOSB, GADD45B, H2AC18, H2AC19, H2AC25, H2AC6, H2BC11, H2BC12, H2BC21, H2BC5, H3-3B, H3C10, H3C4, H4C11, HSP90AA1, HSP90AB1, HSPA1A, HSPA1B, HSPA1L, HSPA6, HSPA8, HSPB1, IER2, IER5, IFNG, IL32, ITGAL, JUN, JUNB, LAT, LCK, LIME1, LRIF1, MAP4K1, MRPL18, NCOR1, NFKBIZ, NR4A1, NR4A2, PAXX, PPDPF, PPP1R15A, PTPRCAP, RBM15, RFXANK, RGS2, SERPINH1, SHKBP1, SIT1, SLC2A3, SLCO4C1, TAF7, TAGAP, TBC1D10C, TBC1D22A, TNFRSF14, TNFSF9, TRA2B, TRAF3IP3, TXNIP, UBC, UTRN, VAMP5, ZFAND2A, ZSCAN31

Column: Table_3.xlsx-Louvain_1-Table_S3
Caption: Click here for additional data file
Genes (99): ACTB, AKAP13, ANXA1, APOBEC3G, ARF1, ARHGDIB, ARID5A, ATP5F1B, B4GALT1, C6orf62, CALM1, CALM2, CD44, CDC42, CFL1, CNBP, CRIP1, CSDE1, CSNK1D, CXCR4, DAZAP2, DDOST, DDX5, DUSP10, EIF1, EIF4A1, EIF4G2, EIF4H, EIF6, EWSR1, EZR, FTH1, FYN, GABARAPL1, GAPDH, GNAI3, GRB2, HLA-A, HLA-B, HLA-C, HLA-E, HNRNPC, HNRNPK, HSPA5, HSPA9, IDS, IL21R, ISG20, JPT1, KLF6, LDHA, LITAF, LMNA, MSN, MYADM, NAPA, NONO, NRBP1, NSFL1C, OASL, OAZ1, PAIP2, PBXIP1, PDIA3, PGK1, PSMB4, PSMC2, PSMD7, PTPN22, S100A10, S100A11, SAP30BP, SAR1A, SARAF, SERINC1, SKIL, SLC38A1, SLC3A2, SQSTM1, SRSF5, STAT3, STK17B, TAGLN2, TLE3, TMBIM6, TMEM50A, TMF1, TNFAIP3, TSC22D3, TUBA1A, TUBA1B, TUBA4A, TUBB4B, U2AF1, UBE2D3, VIM, XRCC6, YPEL5, YWHAZ

Column: Table_3.xlsx-Louvain_2-Table_S3
Caption: Click here for additional data file
Genes (90): ATP5F1E, ATP5MG, ATP5MJ, B2M, C1orf56, CALM1, COMMD6, COX6C, COX7C, CRIPT, EEF1A1, EIF3E, FAU, HINT1, HMGB1, KPNA5, LEPROTL1, MYL6, NACA, NDUFA6, NDUFS5, NPM1, OST4, POMP, PPIA, PSMA4, PTPRC, RPL11, RPL12, RPL17, RPL19, RPL21, RPL22, RPL23, RPL23A, RPL24, RPL26, RPL27, RPL27A, RPL30, RPL32, RPL34, RPL35, RPL35A, RPL36A, RPL36AL, RPL37, RPL37A, RPL39, RPL41, RPL5, RPL6, RPL7, RPL9, RPS10, RPS12, RPS13, RPS14, RPS15A, RPS16, RPS17, RPS18, RPS20, RPS21, RPS23, RPS24, RPS25, RPS26, RPS27, RPS3A, RPS4X, RPS6, RPS7, RPSA, RPSA2, RSL24D1, SELENOK, SKP1, SNRPD1, SNRPD2, SNRPG, SRGN, SS18L2, SUB1, TMSB4X, TPT1, TRAT1, UBA52, UQCRH, YPEL5

Column: Table_3.xlsx-Louvain_3-Table_S3
Caption: Click here for additional data file
Genes (86): ADRA1A, AP1S3, AP4S1, ARGFX, ASTN2, ATCAY, C17orf75, CABP4, CACNG8, CCBE1, CCDC142, CCL22, CHST6, CMBL, COX18, CRX, CYP20A1, CYP4V2, DBT, DFFA, EPCIP, EXPH5, FAM227A, FBLIM1, FBXL18, FKBP14, GATAD1, GATD1, GDPD1, GJC1, GNE, GREB1, HYDIN, IL17RD, IRGQ, KREMEN1, LAIR1, LRTOMT, LYRM7, LYZ, MARVELD3, MCTS1, METTL21A, METTL2A, MRI1, MTFMT, MXRA7, MYLK3, NLRP12, NMNAT1, NMT2, NWD1, OR7D2, ORAI2, PDE4C, PGPEP1, PHACTR4, PLCXD1, PNPO, PRR11, QPCTL, RAB42, RBMS2, SCAI, SLC5A5, SMYD4, SPIB, TAF8, TANGO2, TBC1D24, TBXA2R, TIPE1, TLCD2, TRAF3IP2, TVP23C, XIAP, XPNPEP3, ZBTB3, ZBTB8A, ZFP14, ZKSCAN3, ZNF490, ZNF626, ZNF793, ZNF850, ZYG11B
